Paper: PMC9121769
Gene lists read by software from the paper's tables and supplementary files (Rummagene). Names were converted to human gene symbols, whatever the organism studied; row order is not kept.

Column: fonc-12-769666.nxml--circRNA
Caption: the OS rate of HNSC patients in the TCGA database (P < 0.05) ( **Table 3**)  The twenty-five predicted mRNAs that have a protective effect on the OS of HNSC (P < 0.05) and their circRNA-miRNA networkhsa_circ_0001675RAB11FIP1SLC25A34FAIM2hsa-miR-498IL19NOSTRINTMPRSS11AGDF10IKZF2XKR4hsa-miR-577EXPH5RNF222hsa-miR-1248PDE4CNWD1FOXP2KLF8EHFRBM47hsa-miR-1305MACROD2ZNF662ZFP28
Genes (20): IL19 IKZF2 MACROD2 PDE4C RNF222 NOSTRIN FOXP2 EXPH5 ZNF662 GDF10 FAIM2 TMPRSS11A EHF RBM47 KLF8 RAB11FIP1 SLC25A34 XKR4 ZFP28 NWD1
